Paper: PMC3557397
Source: Rummagene, which extracts columns of genes from supplementary tables. Genes are given as human symbols even where the study used another organism, and not in the table's order.

Column: fendo-04-00002.nxml--Genes
Caption: We observed a significant differential proportion of rare CNVs between cases and controls in 1**4**  CNVs targeting genes that are part of the gene set “Regulation of cell migration”KDRPTPRKMUC2, MUC5ACCORO1ACDH13ONECUT2BCL2RTN4SSTACVRL1ONECUT1IGF1RAPOE
Genes (12): IGF1R, RTN4, ONECUT2, KDR, CORO1A, APOE, SST, BCL2, ACVRL1, CDH13, PTPRK, ONECUT1
